Paper: PMC6334214
Gene lists read by software from the paper's tables and supplementary files (Rummagene). Names were converted to human gene symbols, whatever the organism studied; row order is not kept.

Column: fgene-09-00695.nxml--Loci
Caption: CTCF in transcription, imprinting, and X-chromosome inactivation (Phillips and Corces, 2009; Ong and Corces, 20**1**)  The crosstalk among CTCF, genetic variants, epigenetic variation in complex diseases or traits. (N/A, not available)ORMDL3H19/IGF2TMEM106BIFITM3DAGLAMLH13p22 (TRANK1)SOST1p36.12 (LINC00339)TF binding Sites
Genes (6): DAGLA, MLH1, IFITM3, ORMDL3, SOST, TMEM106B
